Paper: PMC9245515
Source: Rummagene, which extracts columns of genes from supplementary tables. Genes are given as human symbols even where the study used another organism, and not in the table's order.

Column: fmolb-09-892763.nxml--Collagen_chains
Caption: prolyl-hydroxylation, lysyl-hydroxylation, and O-glycosylation sites present in 23 collagen chains from zebrafish heart ECM (**Table 1**)  Mass-Spectrometry-based identification of site-specific hydroxylation and glycosylation of different collagens present in the zebrafish cardiac ECMCOL1A1aCOL1A1bCOL1A2COL4A1COL5A1COL5A2aCOL6A1COL6A3COL6A2COL11A1aCOL4A2COL4A5COL6A4aCOL2A1aCOL2A1bCOL16A1COL11A1bCOL5A2bCOL11A2COL7A1COL5A3bCOL22A1COL17A1a
Genes (12): COL11A2 COL16A1 COL1A2 COL22A1 COL4A1 COL4A2 COL4A5 COL5A1 COL6A1 COL6A2 COL6A3 COL7A1
